Paper: PMC7799365
Source: Rummagene, which extracts columns of genes from supplementary tables. Genes are given as human symbols even where the study used another organism, and not in the table's order.

Column: EMMM-13-e12595-s003.docx-0-Nearest_Gene
Caption: canonical weight strength from bootstrap sCCA modeling in the CReATe PGB cohort. See Table **EV1**  Table EV1  Click here for additional data file
Genes (25): AMY1A ASB1 ATXN3 BTBD1 CAT ERGIC1 GGNBP2 GPX3 HTR2A KIF5A MOB3B MOBP MSI2 NAF1 NFASC NSF NUBPL PCDH9 PMP22 REEP2 SCFD1 TBK1 TNIP1 TNPO3 UNC13A
